Paper: PMC11774857
Gene lists read by software from the paper's tables and supplementary files (Rummagene). Names were converted to human gene symbols, whatever the organism studied; row order is not kept.

Column: fnana-19-1531200.nxml-Table_1-Gene_symbol
Genes (9): DBH, DDC, DRD1, DRD2, DRD3, DRD4, DRD5, GAD2, TH

Column: Table_1.pdf-1-Unnamed_0
Genes (5): DRD1, DRD2, DRD3, DRD4, DRD5
